Paper: PMC5577301 (part 1 of 2)
Gene lists read by software from the paper's tables and supplementary files (Rummagene). Names were converted to human gene symbols, whatever the organism studied; row order is not kept.

Column: in-17-237-s002.xls-AR_up_signature-AR_up-regulated_signature_genes_53
Caption: gene (Fig. 4A and 4B). “Score/base score” was used to validate the score rank (**Supplementary Table 2**)  Supplementary Table 2Detail lists of high-ranked signature genes in AR and TOL
Genes (48): CTSS C1QB ARPC1B HLA-DMA HLA-DRB3 HLA-DMB IFI30 CXCL10 TAP1 TNFAIP2 CASP4 C1QA NMI HCST CXCL9 IGSF6 HLA-F CD14 TIMP1 CCL19 CORO1A HLA-DPA1 ARPC2 ADIPOQ SRGN TNFSF10 ACTG1 HNRNPL PLEK JCHAIN LYZ PSME1 CD52 ISG20 CXCL11 CD8A UBE2L6 FCER1G KCNK6 CD3D PNRC1 HLA-DRB4 CD48 PSME2 HLA-G PTPRC HLA-DRA UBD

Column: in-17-237-s002.xls-AR_down_signature-AR_down-regulated_signature_genes_32
Caption: gene (Fig. 4A and 4B). “Score/base score” was used to validate the score rank (**Supplementary Table 2**)  Supplementary Table 2Detail lists of high-ranked signature genes in AR and TOL
Genes (29): DSP MAOA ISOC1 KLF9 MME RIDA PFKFB1 EPDR1 MRPS22 XPNPEP2 NRDC KANK1 GNG10 NDUFC2 KLHDC2 MATN2 ABCC2 CRYL1 CSGALNACT1 NQO2 YBX1 IL13RA2 PC SORD ADH1B SERPINA5 RGCC MAGED1 GSTA3

Column: in-17-237-s002.xls-TOL_up_signature-TOL_up-regulated_signature_genes_110
Caption: gene (Fig. 4A and 4B). “Score/base score” was used to validate the score rank (**Supplementary Table 2**)  Supplementary Table 2Detail lists of high-ranked signature genes in AR and TOL
Genes (80): BLNK TLR10 STRBP TCL1A CD247 STAP1 PLPP5 CXCL8 CDCA7L EBF1 NOC3L PRAG1 CCL4 BACH2 MS4A1 POU2AF1 CD79A SWAP70 PCDH9 CXCR5 MZB1 PTGDS PTGDR2 UBASH3A CLIC3 NOG ADGRG5 ABCB4 AKR1C3 MEOX1 VPREB3 HLA-DOB OCIAD2 PKIG NIBAN3 FCRLA SCN3A GPR183 FGFBP2 SH2D1B ADAM28 ZWINT DSP SNX9 QRSL1 LASP1NB RTP4 ICOS CD19 NR3C2 CLC TNFRSF17 JCHAIN PYHIN1 BANK1 E2F5 FCRL2 FCER2 FCRL1 CD200 PLEKHG1 GZMB AGPAT5 PTPRK IL4 KLRF1 BLK CCR6 RPL23 BTLA PLEKHA1 IGLL5 ZNF260 TSPAN13 CD72 CD22 GPR18 CDKN1C PNOC CCR7

Column: in-17-237-s002.xls-TOL_down_signature-TOL_down-regulated_signature_genes_48
Caption: gene (Fig. 4A and 4B). “Score/base score” was used to validate the score rank (**Supplementary Table 2**)  Supplementary Table 2Detail lists of high-ranked signature genes in AR and TOL
Genes (37): CASP5 ADM CLK1 MAPK14 SLC26A8 GADD45A CA4 GALNT14 ASAP1 PGS1 GK3 STXBP3 PRKAR2B TLR8 F2RL1 DUSP2 MANSC1 BEST1 FPR2 RNF24 TAB3 PFKFB3 PYGL ANXA3 PLSCR1 ARL4A GPR84 TUBB2A ARG1 CAMP PICALM DYSF CR1 HP MMP9 FCAR ACSL1

Column: in-17-237-s001.xls-AR_upregulated_DEGs-Heart_GSE2596_GENE
Caption: DEGs of each experimental set for later signature gene identification in condition of AR (**Supplementary Table 1**)  Supplementary Table 1Details of DEGs in AR and TOL
Genes (167): TAF1C UBE2L6 ST8SIA4 TNPO1 SGK3 SLC25A37 HHEX PSME2 TADA2A GPX1 SRRM2 RFC2 KIR3DL1 PCP4 VASP SLC14A2 IFI6 CTDSPL2 LCMT2 TRAF2 NWD2 NAGLU PRIM1 RGS4 SLC39A7 ZNF160 SS18 HRC KCND3 LMTK2 PIK3C2B PIP5K1A KCNA4 NT5C2 PIGB RAC3 PSEN1 FUT6 NME4 KCNK6 NME6 KRAS PSMB3 PLXNA3 HNRNPH3 INSIG1 ICAM4 RIMS1 RBL1 GSS WFDC8 SCGB2A1 HOOK2 PNRC1 PLXNB3 SKI MAFF RPL41 WNT11 XRCC2 MBTD1 NGF POFUT1 HSPB2 FPR1 RAD54L2 GH2 MSX1 FMNL3 NDST2 PPA2 STX16 MYEF2 FAM149B1 MPP3 SULT1A3 HNRNPL OSMR MB FOXG1 MPZ KRT17 STRN GAPDH SHB PRKD1 TESK2 CFAP263 KCNJ5 PDE6C KDM6A SULT1C2 SGCA CEMIP2 SLC14A1 WDR91 PNMT GDI2 TNFSF10 RPL8 UBC SLC22A1 TAPBP TEAD4 PLS1 MEF2B MUC20 SEMA3E PSMB10 WHR1 CHD8 PLEKHG3 TACR3 MXD4 STEAP3 SOX30 GNAI3 VHL RAB5C U2AF1 SUPT20H NEU3 CSDC2 MAP3K13 CRIPTO3 KAT6A MYO7A UPK1B GTPBP1 RPS6KA1 MRPL27 SEMA3F UCN TPST1 PRPS2 HAS3 RBBP5 UBE2B GANAB ZW10 PILRA SUMF2 S100A13 INIP FSHR LTB4R PSME1 TNFSF15 GJC1 SCARB2 UNC5C RAB13 USP9Y STAP2 VRK1 SPOP MSH3 ZNF91 TNFRSF9 GIPR PML GP2 YWHAB HOXD10 KLF3 ZFP28 HSPB1

Column: in-17-237-s001.xls-AR_upregulated_DEGs-Heart_GSE4470_GENE
Caption: DEGs of each experimental set for later signature gene identification in condition of AR (**Supplementary Table 1**)  Supplementary Table 1Details of DEGs in AR and TOL
Genes (184): PML MICAL3 HLA-DRB3 FADS2 ATP8B2 TK1 GMFG PPP1CA RPN2 BASP1 ARHGDIB SELL RARA CD7 MEOX1 HLA-A CASP4 IGL CXCL10 NPPA LTB NDUFS6 CSNK1D MBNL1 BTN3A3 LGALS9 BCL3 VCAM1 CXCR4 LYL1 SNRNP70 IL2RB CFP IKZF1 BST2 DEF6 CD2 HLA-DRA CD247 PLA1A PIK3CD CD14 ITGB2 COQ3 ACTG1 ISG15 FCER1G CCL4 CORO1A BHLHE40 LRRN4 TAP1 CCR5 SEMA4D TNFRSF14 MMP9 KCNK6 C4A N4BP2 MCM5 NCKAP1L CYTIP KIF21B PLA2G2D STAT1 VAV1 RUNX3 GPR171 SIT1 KIAA0825 CCL5 IRF5 DUSP2 CD6 RASSF7 BATF THY1 LAT NCBP1 CXCL9 PSME1 VCAN RGS10 RFX5 SNX9 HLA-DPA1 CD96 LGALS2 RFC2 PSMB9 TRB IRF9 TSPAN5 TRIM26 TNFAIP2 CD48 HLA-DMB XCL1 EHD1 CTSS NHERF1 FUT6 NUSAP1 PTPRC SELPLG SERP1 LILRB4 GZMK DGKE LY96 WAS SH3BP1 FKBP11 IRF1 IGSF6 ADAM8 CD53 MDK PRC1 RAC2 TEAD4 PLEK ARHGAP4 LCK RMND1 TNFSF13B ARFGEF3 TUBA1B TNFRSF1B PTTG1 RAMP3 CCND1 NUP210 TNFAIP3 GZMA CX3CL1 PTPRCAP KCNK3 NKG7 HLA-DQA1 CXCR3 ZAP70 INPP5D CXCL11 C1QA NPR1 MX1 ANKRD11 CIB1 MARCKS ARHGAP45 PLCG2 CD8A HLA-F HLA-B ARHGEF1 CCL19 HCST IFITM3 NR0B1 PNRC1 AHR RPS6KA1 UBA7 DOK1 ISG20 MAP4K1 CCR7 ABCA7 MYBL2 IRF7 OSBPL7 IFI30 FCGR1A CMPK1 HLA-G UBE2L6 HLA-DMA LTB4R TRPM1 NRGN UBD ACTB CIITA

Column: in-17-237-s001.xls-AR_upregulated_DEGs-Heart_GSE9377_GENE
Caption: DEGs of each experimental set for later signature gene identification in condition of AR (**Supplementary Table 1**)  Supplementary Table 1Details of DEGs in AR and TOL
Genes (194): LGALS2 EML4 HSD11B1 TRAF3IP3 SAMD9L SLC15A3 RGS10 IL16 RAB27A KLRC1 DEF6 TNFRSF25 CCL19 SUSD3 REC8 ARPC1B RUNX3 HLA-DRB3 AIF1 LSP1 LAT2 CX3CL1 ACP5 TRPC5 EPSTI1 HCST S100A10 CASP1 RBP5 CKS2 PAIP1 CD14 PSAT1 TNFRSF17 LCP1 GZMH CD3D PTTG1 CD8B IL7 KHNYN B4GALT6 SNX10 GZMB CXCR2 CENPK UGCG TAP1 NABP1 CLC JAML HLA-DRB5 RPS21 RPL22L1 ZBED2 GZMM PLEK NFE2L3 CSF1R SLC38A2 NCF2 RIMS3 CXCR6 CENPF FUOM PRKCB ANKRD22 TYMS CCL13 HLA-DQA1 DOCK11 CXCR3 SUCNR1 CD48 LTB JAKMIP1 IGSF6 JCHAIN LILRB3 PCLAF TMSB10 GPR183 HENMT1 TRA MCUB C2 HLA-DMA IFIH1 INPP5D NNMT PBX4 LAMP3 NLRP3 LILRA5 ISG15 NMI MCOLN2 PPEF2 ISG20 CD33 CRIP1 LAG3 TNFRSF14 CXCL9 ZBTB37 ZNF683 CD2 HLA-C ZAP70 VAMP8 DENND2D BTN2A2 RESF1 FOS CMTM7 CD38 FAM111A BATF UBD MYB CCR2 HLA-DMB PSME2 LFNG BIRC5 PLAC8 CASP5 IGFLR1 COP1 ADAM8 TNFSF13B SKAP1 SYNE3 GPR18 CCL2 CDCA5 C1QB HLA-DQB2 DCANP1 TRIM34 RRM2 APOBEC3A ITGAD FCGR2B ARHGAP4 IL10RA CCR5 CASP4 GBP4 FCN1 MIS18BP1 UTS2 IPMK S100A4 ARHGAP25 CCL11 XCL2 ARPC2 BTLA TRPV2 HLA-DQB1 CD69 APBB1IP THEMIS2 ARL11 CD74 PTPRC VDR TNFAIP2 TLR2 TIMP1 SLC16A3 FYB1 CD72 HLA-DPB1 CXCL10 TRIM21 RAC2 NAIP TGM4 CMTM3 CYTH4 S1PR4 CXCR4 PDCD1 HCK KYNU CCL3 IRF5 ST6GAL2 AIM2 ARHGAP45 MMP9 RTP4

Column: in-17-237-s001.xls-AR_upregulated_DEGs-Kidney_GDS724_GENE
Caption: DEGs of each experimental set for later signature gene identification in condition of AR (**Supplementary Table 1**)  Supplementary Table 1Details of DEGs in AR and TOL
Genes (187): STAT1 BST2 PEA15 TNFAIP2 BAZ1A S100A11 EVI2B P2RY14 C1R UBE2L6 LITAF TNFRSF1B IGSF6 MAFF BIRC3 PLXNC1 CD3D ADCY7 CYTH1 LYZ COL3A1 TGFBI SH3BGRL SMCHD1 ARPC1B ARL6IP5 HBB NMI GPX1 CD69 CSTA TYROBP ARPC2 LBR UBD C6orf62 ANXA5 TLR2 ARPC5 HLA-F ACTG1 ANXA1 RPS19 NFKBIA HLA-DMA MARCKS FNBP1 GLUL PSMA4 SRGN ARHGDIB BCL6 CXCL9 RGS2 ACTR3 MORC3 CFHR1 SERPING1 VIM ACTR2 PLSCR1 SERPINB1 TIMP1 WARS1 LTF PSME1 SRSF4 TPD52L2 LY75-CD302 LY96 ISG20 FCER1G HLA-DPB1 NBN ANKRD17 C1S CD55 RAP1A MYOF RAC1 TSPO FABP5 SELL N4BP1 MCL1 CORO1A MACROH2A1 IFI16 SDCBP CD68 NPC2 NAMPT CXCL11 FCGR2A CYBB GNAI2 CD163 GPNMB IQGAP1 HMGB2 YARS2 PLEK MNDA HEXB HLA-G GPR65 LGALS1 PSMB9 GBP1 TMSB4X CD53 CD74 LAPTM5 GMFG IFNGR1 LASP1 MICB DEK CLIC1 CRLF3 DDX3Y BASP1 SLA MTHFD2 IL7R EMP3 CCL20 IFI30 PDE4B CCL19 HNRNPA1 IL4R TNC CD8A MRC1 CASP4 FCGR3B YWHAH H2AZ1 PRP4K ALOX5AP ZEB2 VCAN MAPRE1 CLEC2B PTPRC CD48 HLA-DRA B2M KLRD1 NXF1 ACTN1 TUBA1B LCP1 SRSF11 JCHAIN HCLS1 CEBPB HLA-E DNAJC25-GNG10 KPNA2 CLK1 GALNT1 CCL5 TNFAIP8 MYH9 HLA-DRB4 TUBA1A CD52 WFDC2 LCP2 TMSB10 PSMB10 GZMA PLAAT4 CFB FCGR3A CD37 C1QB TAP1 ITGB2 UCP2 HLA-C HLA-DPA1 NCOR2 TNFSF10 LSP1

Column: in-17-237-s001.xls-AR_upregulated_DEGs-Kidney_GSE9493_GENE
Caption: DEGs of each experimental set for later signature gene identification in condition of AR (**Supplementary Table 1**)  Supplementary Table 1Details of DEGs in AR and TOL
Genes (149): KIR2DL2 HAS2 CXCL9 MEOX1 LILRB1 LRRN3 GPR171 PTCHD4 CLEC3A C3AR1 IL6 EGR3 CSF3 CD14 LYVE1 CCL4 CPA3 MAGEB6 GGT5 MS4A4A MYBPC1 SCGB2B2 CD163 CCDC80 TMEM45A CAPNS2 IGFBP6 TIMP1 TNMD KCNN1 MYH1 CD33 C1QB FBN1 LEP CFD SRPX MMRN1 CHIT1 POU2AF1 SRGN TIMP4 MARCO FGG METTL21C SERPINF1 ISG20 CRLF1 SPATC1 KIAA1210 CYRIA CCL18 CCL2 OGN CENPM PLA2G2A GREM1 CYBRD1 C2orf80 SLC2A6 VSIG4 MYOC NLRP5 CEMP1 SLAMF7 C1QC SFRP2 JCHAIN NT5C1A CC2D2B MFAP4 SFRP4 PLIN1 CD3D PRR19 RARRES1 MFAP5 DUSP2 MS4A7 CTHRC1 XIRP1 TNFAIP6 C1QA CPXM1 BCL2A1 NINJ2 RPL10L HLA-DRB4 TYROBP WNT11 SAA1 TREM1 FCGR3A IFNE CCL3L3 RPE65 FPR2 LRRC25 CSTA NR4A3 CFHR4 ADAMDEC1 COMP ACTA1 CTSS FABP4 HBD MMP3 NCF1 MYL1 LYZ CKAP2 CXCL10 PRRX1 C1S OMD FAP IGLL5 TREM2 CD38 REG1A RNASE6 CD52 FABP5 FBLN2 SMIM29 MAP1LC3C PRPS1L1 ULBP1 CT45A7 STEAP4 TMEM102 MZB1 CCL19 NCF4 OR2B3 POPDC3 TNFRSF17 CFAP126 LGALS1 PSG2 OR6A2 PDGFRL FCER1G CYP11A1 C1R MTHFD1L ADIPOQ RGS1

Column: in-17-237-s001.xls-AR_upregulated_DEGs-Liver_GSE13440_GENE
Caption: DEGs of each experimental set for later signature gene identification in condition of AR (**Supplementary Table 1**)  Supplementary Table 1Details of DEGs in AR and TOL
Genes (194): DHX15 CLASRP PRKG2 LECT2 FOLR3 SOX4 MNAT1 TIMM8A FNDC3A DHDH RNLS NTSR1 CEP83 CTBS SNPH DCK MMP28 S100G MMP14 HBE1 ROS1 TRH CCR3 CPSF4 TBX4 PRRX1 HSPA4L CRCT1 PLCE1 ARG2 UCHL1 SH3TC1 ARHGEF3 TSN RNASEL EPHA3 OGFRL1 FUT9 ZNF136 SLC31A1 TAS2R4 RAB30 HTR1A OMD NPTN FFAR3 TGIF1 CR1 HNRNPF WTAP BMP2 INPP4B CD226 PDZK1 ZNF649 LAX1 PNISR PITX2 AP5M1 FXYD5 ACTR5 SLC13A2 APOA4 GMPPA PLPP3 ATP6V1A ZNF66 KCTD14 RAB3GAP2 PTPN13 CLN8 ROCK1 GNAT1 BFSP1 CD7 WASF3 HEY2 IBSP PHF3 HERC5 KDM5B NR5A2 DYNC1LI2 GALNT1 PIP5K1B NCR1 AK4 GUCA2A AP4E1 HCRTR1 UBE2I MAPKAPK2 SYT5 HNRNPL DXO SHQ1 RWDD3 PCDHGA9 STRN3 RECK STC1 ITGAV SRSF11 TNNI2 ALG8 TMEM115 AK5 KLK14 TBC1D15 SLC27A6 NEBL JAK3 GIGYF1 KCNB2 CUL3 PBOV1 SMARCE1 CRBN UBE4B ELK3 PRSS22 PLEKHA1 CEBPB LRRC8E RSRP1 GOLM1 CUBN ATP1B1 UNKL B3GALNT1 UBP1 NOL10 ASTN2 MCAM PIGL CDK5RAP3 CKMT2 FAM162A MKLN1 LYPLA2 PIAS4 PPP2R3B LNPEP MTHFD2L SAMD9 HSD17B14 RCAN3 ADIPOQ PARVG SERPINI1 ANP32A PLCL2 MRPS18C MAN2B1 LPGAT1 ZDHHC3 EIF5A2 STAT5B SUPT6H ETS2 ZNF24 RBM42 LEPROT CERT1 ST18 PDK1 DNAJB2 NBPF14 BRD9 VN1R1 PROX1 RIGI GRM7 RHOU CUL4B KCNK13 PGRMC2 FARP2 DCLRE1C MFAP3 NOD2 PRR15L BPNT1 BRPF1 PSCA TNFSF10 CPSF3 RRAGC CCNJ AARS1 BTN3A2 ATF7IP SFT2D1 ADAM23

Column: in-17-237-s001.xls-AR_downregulated_DEGs-Heart_GSE2596_GENE
Caption: DEGs of each experimental set for later signature gene identification in condition of AR (**Supplementary Table 1**)  Supplementary Table 1Details of DEGs in AR and TOL
Genes (177): SP3 DDX18 MTA1 SPRY1 ARPC1A RAD21 HPRT1 ZNF319 KTN1 ABCA8 ESD ATP6V1D SLC20A2 CYC1 PTP4A3 DELE1 ACTN2 TRAK1 SARS2 ACO1 TOP2B MRPS31 PDE8A CDC40 FAM216A RPS4Y1 UQCRFS1 SRP9 LANCL1 PON2 CYB5A STARD3NL TRAPPC12 ALDH1A2 PIP5K1B UBE2A MRPS22 TP53INP2 ECSIT CCDC59 CBFA2T2 CERK TNFSF12 CRYL1 MRPL35 VEZF1 EPDR1 SGSH RRAS PSMC2 CCDC28A PPP2CB SORD P4HB EZH1 MFAP4 ARL2BP COMMD3 MBTPS1 FZD1 BLOC1S1 NDUFAF4 GMPS ASH2L CCT6A CPE ISOC1 PRKAR1A ARFGAP1 GORASP2 ATP5PF NOTCH1 WBP2 PACSIN1 YAF2 KCTD5 CAPRIN1 TXN MAP3K5 UBE2G1 PSMA2 UBQLN2 PTGDR2 DLK1 ACTR3B PCOLCE2 CAB39 MATN2 SDHD UNC50 SAP30 DENR MTX2 SUN1 CTCF RYK RIDA COQ2 SUCLA2 NDUFS3 CD9 KANK1 ADO RGS5 NDUFB5 VDAC2 PSMA1 NUP153 UCKL1 IMPA1 KLHDC2 DRC4 RB1CC1 CYTH1 CPNE3 BHLHE40 TIMM21 MRPL3 YBX1 RAB11A RAB9A PLS3 PTPRM DUSP12 DAP3 POLRMT IFI44 ELP4 NDUFS4 NAP1L4 EP300 KLF9 UBR2 GPNMB DUSP1 WDR1 PLEKHA1 STK24 UBA2 C7 ACBD5 UIMC1 YWHAZ LEPROTL1 PNMA1 ITPR1 RGCC FH GNG10 RBBP7 EXOC1 NCBP2 GRB10 MAPK6 CFL2 ACAT1 CDK2AP1 ADH1B THBD PTGDS DMD ACSL1 DDX1 RHEB CAPN2 NDUFC2 OPA1 ATP5F1C ADGRF5 YY1 DVL3 MFAP1 SH3BGRL MAGED1 SERPINA1 VAMP7 IGSF3

Column: in-17-237-s001.xls-AR_downregulated_DEGs-Heart_GSE4470_GENE
Caption: DEGs of each experimental set for later signature gene identification in condition of AR (**Supplementary Table 1**)  Supplementary Table 1Details of DEGs in AR and TOL
Genes (176): ADIPOR1 ADAMTS5 LDLRAP1 HBA2 LRRN3 SMARCA1 COL3A1 PSMA2 GAS1 CSGALNACT1 KDM5D ACTN2 ARMCX2 YWHAZ NDRG4 FHL2 PLD1 DYNC1I1 MMP2 FCN3 SUCLA2 ATP5PO GNG12 KLF9 SORD EI24 CACNA2D3 SYPL1 ACADVL EIF3L TCEAL1 PPP2CB TNNC1 RCOR1 ADH1B FAF1 EML1 MRC2 GNG10 CLGN HADH ADD3 AKT1 RPA1 MGP BTF3 PCBD1 DES ACOX2 PRKAR1A PSMD6 RIDA SORBS2 MRPL15 DSTN GRB14 HEBP1 MTUS1 TTN PON2 NDUFS3 LYPLA1 MYOZ2 SRP14 LAPTM4B GNG5 SBDS C3 CD58 ILK CHCHD2 PDZD2 GNAS PFKM ISOC1 LYVE1 NRDC VWF CKMT2 NFE2L2 PBX3 MTRES1 ATP5MG KLHDC2 TBCA SEMA3C COPS4 PDZRN3 NEBL COL1A2 ATP5PD NDUFB4 VEGFD CYP4B1 FAM107A CAVIN2 USP13 SERPINA3 PKP2 IMMT TOP2B MRPS22 BNIP3 EIF1B AREG TNNT2 MDH1 CILP P4HB DLL1 TIMP4 NDUFC1 DNAJC10 TAX1BP3 GTPBP8 CTSD FH DIRAS3 PKIA NPM1 MATN2 PCOLCE2 CORO2B DSP TIMP3 MAGED1 SFRP5 SRPK2 NDUFC2 PDLIM1 MRS2 TEX2 ARL5A IL11RA PCSK6 CKB BABAM2 KCTD3 SMAD4 C7 SRPX CLIC4 EPDR1 ART3 CDH19 SDHD VTI1B TBC1D8 POPDC2 RGCC TMX4 CLOCK FZR1 BNIP2 CPQ TMED10 ALDH2 EIF1AY FBN2 CRYL1 NDUFS1 NALF2 MAOA COL5A2 UQCRC1 AKR1C2 KANK1 NNT FKBP9 SYNJ2 HSPA8 VPS45 SIPA1L2 YBX1 UQCRB CRYM

Column: in-17-237-s001.xls-AR_downregulated_DEGs-Heart_GSE9377_GENE
Caption: DEGs of each experimental set for later signature gene identification in condition of AR (**Supplementary Table 1**)  Supplementary Table 1Details of DEGs in AR and TOL
Genes (193): MSLN IPO7 BMS1 MARS2 PF4V1 HPD SCAF4 RALB ASB12 SMARCA5 ACADSB SNX1 ZSCAN18 ALDOA KARS1 CAP2 USP33 EPHX2 DCTN4 PPP1R14D MRPS23 BEX3 TCEAL2 GMEB2 SHOC2 NKIRAS1 AHSA1 MAP4 ABCA8 SH3D19 HSP90AB1 NAP1L3 CSNK2A2 TESMIN MIPEP EXPH5 BRD7 TUFM ETNPPL GRK4 NIPAL3 COX4I1 LRPAP1 RHOBTB3 CSGALNACT1 CCDC43 AASS CTNNBL1 ZNF181 TUBGCP2 ATP5F1B MAOA ATG4B TIMP3 IL13RA2 ZNF622 PPP1R1A CNNM4 PLA2G2E MYOM1 PALMD SMPD1 PROCR CLIC3 TMBIM1 TIMP4 DRG1 CDIN1 TRIM55 EML1 CNBP CPEB4 SAMM50 GADD45A FAM204A MAPK4 OGDH SLMAP TOB1 ACTN3 DDO IRX4 RYR1 KLC1 ARHGAP10 RNF20 SPMIP6 PPP1R14C GADD45G SERPINA3 AK3 HSPA1L RPL3L HUWE1 ACACB DHPS SLC26A9 COMP TARS3 PLIN2 COX11 CRYBG3 FAM110B COQ3 PPP2R3B NEBL FBXO3 CPEB3 NR0B1 GCDH TACC2 PRDX2 EEF1A2 MRFAP1L1 LUC7L3 COQ8A LMO7 PIK3R1 MCCC2 TSPAN12 AFG3L2 ANO1 EPHX3 SLC25A11 CHST9 LMOD3 GATB CKB BAZ2B COX6A2 CLTB ARMCX3 LAMA2 LARP7 NT5DC2 DTNA IFT81 USP13 NSRP1 HEG1 USP4 NR2F6 TCF15 TMTC1 INTS2 SERTAD4 SGCG HMCES ZNF585B CCSER2 TXNRD1 PKIG SYNE2 GMPR2 DSP LIAS PARM1 HTATSF1 COQ10A GOLGA4 ATP1A2 TOMM70 TCEA3 PCCB MYL3 TIGD7 HSD17B4 TRAK2 ZNF397 CAMK2B HSP90AA1 AQP11 ZP1 EIF5B RPL7L1 HMGCL FBXO32 HNRNPAB GPRASP2 MLH3 TBC1D4 ANKRD26 HSPA1A NAP1L5 ATP5F1C RGN PRKAG2 KBTBD6 OPA1 HSPA4L ANKRD2 KPNB1 CLGN

Column: in-17-237-s001.xls-AR_downregulated_DEGs-Kidney_GDS724_GENE
Caption: DEGs of each experimental set for later signature gene identification in condition of AR (**Supplementary Table 1**)  Supplementary Table 1Details of DEGs in AR and TOL
Genes (177): SORD TKTL1 FABP1 CDC50B SLC37A4 LRRTM2 CRYZ PYGO1 DEFB1 RBP4 PEX5 PHF24 GPD1 KL ALDH3A2 KNG1 MAOB DNA2 EPHB2 ALDOB ACSM2A LRP2 SLC14A1 MYF5 TMT1A DDC SLC5A12 ARHGAP22 STAM2 LPA GPC5 FBXO21 PCK2 PEBP1 GADD45A AFM SERPINA7 MAP7 RCOR1 PFKFB1 MIA3 SLC5A6 GSTA2 AOX1 MT1F FBP1 UGT1A3 PPP1R3A WIF1 UGT2B11 SLC10A2 SMPDL3A MT1X SLC16A4 GRHPR SH3YL1 AKR1C3 GATM PDZK1IP1 ARHGEF17 ABHD14A-ACY1 SERPINA5 AQP1 BBOX1 DSP ACAT1 SDC1 EPX ALDH4A1 SELENBP1 AOC1 THY1 MPHOSPH8 TJP1 SLC16A7 CYB5A GLYAT SLC1A1 ACADSB ENPEP HIBCH G6PC1 SPTA1 MT1E MME FOXI1 EIF2B1 AZGP1 EHHADH SLC27A2 MT1H FMO1 ADAM2 RFXANK CRABP2 HPD ACO2 EFHD1 CYP17A1 SLC17A3 KDSR ARHGAP5 BHMT APOH ATP1B1 PCCA SLC7A7 MT1A HSD11B2 FGF9 ST8SIA1 EFCAB11 LOC102724652 PRODH2 GSTA3 ALDH2 PHYH RIDA CLDN8 TNIK ASS1 ALDH7A1 RANBP6 CLCNKB AKR1B10 SLC4A4 FDX1 LZTS3 CALB1 ESRRG ACADM HMGCR PODXL APOM ALDH6A1 ADGRF5 CLIC5 AKR7A3 CA12 QDPR KCNJ15 HECW1 UBE2H LGALS2 APOC3 DIO1 NQO2 PCK1 ABCC2 CPN2 PROZ HAO1 ACAA1 GLS ALB PLCL1 PEPD XPNPEP2 ASPA CA2 SULT1C2 SLC34A1 TST AKR7A2 TACR2 SLC22A2 CYP4F2 PC PI15 ZNF804A SLC12A3 MYL1 KLK1 LRP6 CRYM HADH PLG

Column: in-17-237-s001.xls-AR_downregulated_DEGs-Kidney_GSE9493_GENE
Caption: DEGs of each experimental set for later signature gene identification in condition of AR (**Supplementary Table 1**)  Supplementary Table 1Details of DEGs in AR and TOL
Genes (143): SYDE2 EPHX1 HAO2 RHBG KATNAL2 ZNF488 ZNF580 SLC6A19 ZNF862 ZCWPW1 LRP1B MGAM GPR146 IL13RA2 MME TBC1D3G LHPP PLG ASPA RDH12 MYRFL MEIOB UBE2QL1 CTXN3 HSD11B2 RGS9BP CYP4A11 CES4A UBALD1 KCNN2 COL24A1 MROH7 ALDH5A1 SHANK3 TMEM178A CIC CHP2 DHDH ACE2 RUSC2 RAB3A ACOT12 MIOX PNPLA3 SLC22A1 SPAG5 ACSF2 CPN2 EGF FRMD1 DIO1 PROZ ABCA5 SLC12A6 ATOH7 ABCC2 STK33 SUSD2 ZNF713 ZNF711 TREH CYP4F2 SLC12A3 SLC25A34 SERPINA10 MUC19 FABP1 CEL SLC4A3 RIDA CDHR5 GPAT3 PKLR PTPRT NQO2 SSUH2 MLXIPL ZDHHC11 CSDC2 MARK4 RHBDL1 KHK CHCHD10 YBX2 CPLX1 SF3A2 ENPP6 DOCK3 NHSL3 SFXN2 SLC5A11 PC ZYG11A HAO1 ZNF750 FAHD2B GSTA3 PCK2 SLC4A9 CGB3 DPP10 FBXW8 D2HGDH CEP131 SEC31B CCSER1 CHST8 LDHD NECAB2 MTTP SORCS1 HAUS8 RENBP ATP6V1C2 UPP2 OGDHL PRR35 CCDC181 AP5B1 RSAD1 CERS4 RNF212B RBPMS2 C7orf57 MRO PYM1 ALLC AFM KLKB1 DPYS ZDHHC12 AFMID ZNF324 POLM SLC16A10 VIP MAMDC4 CDA OLFM3 SPAG17 ACOT6 MATCAP1 XPNPEP2
